Gene lists read by software from the paper's tables and supplementary files (Rummagene). Names were converted to human gene symbols, whatever the organism studied; row order is not kept.

Genes (10): ABCB1, ABCG2, BCL2, CD44, GAPDH, PIK3CA, PTEN, TGFBR1, TGFBR2, TGFBR3
Column: Table1.docx-1-Gene

Paper: PMC11518763
